Paper: PMC2787522
Gene lists read by software from the paper's tables and supplementary files (Rummagene). Names were converted to human gene symbols, whatever the organism studied; row order is not kept.

Column: 1475-2875-8-265.nxml--Unnamed_0
Caption: well as recovery have been used based on the model by Shillcutt et al [**2**]  Cost estimates used in modelC1C2C3C4C5C6C7C8C9C10C11C12C13C14C15C16C17C18C19C20C21C22C23C24
Genes (13): C12orf57 C7 C9 PLAC8 TBL1XR1 BBS9 C6 C4A C3 C2 SUPT20H NUCLEOLIN C5
